Source: Rummagene, which extracts columns of genes from supplementary tables. Genes are given as human symbols even where the study used another organism, and not in the table's order.

Genes (6): SIRT5 SIRT7 SIRT3 SIRT2 SIRT1 SIRT6
Column: v1.xml-Table_1-SIRT_family_member

Paper: PMC13694524
